Paper: PMC6667734
Source: Rummagene, which extracts columns of genes from supplementary tables. Genes are given as human symbols even where the study used another organism, and not in the table's order.

Column: mmc2.xlsx-Suppl_Table_3-Unnamed_7
Caption: Multimedia component 2
Genes (174): MOB3B ACTB CD74 GIPC2 PPTC7 CLDN2 TCEA3 COL1A1 SEPTIN9 OGN RASSF9 UBE2QL1 FBLN2 STBD1 CYP26A1 FGD5 GLUL ZFP36L2 STK17B SLC2A3 ADRB2 PGM2 MMP7 RNF43 SFRP1 PRELP ADGRA2 POR RHPN2 TSPAN33 SLC39A3 PIGR DNM3 TMSB4X PKP4 B3GALT2 ALDH1B1 PPP1R15A ITGA8 STMN1 NOTCH2 KIAA0040 CA14 COL1A2 IGFALS TECTB SYTL5 SLC37A2 NREP SLC16A7 CERS6 LURAP1L B3GNT3 FRY PALM2AKAP2 ID2 BLNK SLC26A1 ARHGDIB SETBP1 BNC2 GPCPD1 VIL1 PREX1 ITGB3 LRMDA COL6A2 PKHD1 ADD3 DPH6 TGM3 SIT1 CREB3L1 KITLG ACTN1 CIART PDGFC COTL1 CRISPLD2 TFRC ZNF385B TLE3 GPAM ORM1 NRP1 NTRK3 FLNA CRP MEGF9 EVI2B DPT PLCXD3 LEAP2 TUBA1A CCN1 PAQR7 PFKFB1 RAC2 MGP OLR1 EMCN SLC25A37 ATP23 ATP1B1 CBR1 CFD IDO2 BASP1 FLT1 ILDR2 THRB ANKRD1 AMPD3 YTHDC2 ENTPD1 EPHA3 MADCAM1 CD2 SHROOM3 SLC13A3 TTC39C PDE4B BCL11A PFKFB3 RFX5 APOBR TIMP3 HSD3B1 CHMP3 TAGAP TRMT9B SGK1 AHR CLIP1 PDCL3 DAPK2 BBS12 PVRIG CCDC80 AEBP1 MTSS1 SMPDL3A PARVG MASP2 SLC22A7 KRT8 INHBC TPM2 RBM3 THEMIS GADD45B CHRDL1 GTF2A1L MRC2 CORO1A DBP GPC5 GSE1 DAPK1 CD84 EXD3 TMEM86B FCGR3A CD59 RUNX1T1 SYDE2 CYSLTR1 FSTL1 PARP9 CXCL16 SLC43A3 PLSCR1 ACTG1 TET2

Column: mmc2.xlsx-Suppl_Table_7-Unnamed_2
Caption: Multimedia component 2
Genes (1431): MAN2C1 HYOU1 MGMT KYAT1 ATP5MK NUDT5 HP1BP3 RUVBL1 CORO1C NDUFS8 FUS EML4 CD81 PARVA PTGR2 GOT1 CLINT1 S100A9 PRDX5 CSDE1 ELOB LACTB SYNCRIP RAB5C DLD MYBBP1A HAL RRBP1 UMPS AP2A1 PC XDH CAPZB ANXA7 OSBP TPM2 PSAP AARS1 RNF170 GSTK1 ACSL5 TFAM KHK RPN1 KMO DNPEP CRIP2 TFG APOA4 KRT19 COPB1 GRN EIF3F MYH14 PRKAR2A ALCAM AMT MTPN CTSV CTTN SHMT1 GPT2 CUTA VKORC1L1 G3BP1 OGN SEC24A DENR EZR FTCD LMAN2 GHITM ALDH3A2 PDIA5 HNRNPH3 LANCL2 GPI CBS KYNU SRP72 EIF4A3 PPA1 POSTN PRCP MTTP THOP1 UROC1 C4BPA TUBA8 ACSF3 TMEM33 NAXE TPP1 SCARB2 HAAO ACY1 GLRX3 LHPP VTN CYP2E1 ASPSCR1 DPYD GFUS CAPZA2 STEAP3 HACD3 NDRG2 MRC1 SPTA1 PPAT HSP90B1 NAPA PGM2 HACL2 SEPHS2 TBL2 NUMA1 UPB1 CSAD ATP5F1A YWHAH LRPAP1 LMO7 SLC25A1 ATP5F1B MIF CSE1L SLC25A6 ARF1 TUBA1B CAPNS1 CNPY2 ALDH1L1 CRAT LASP1 SLC16A1 PTGES3 NDUFA12 GLRX5 THRAP3 RIDA CORO1B SCFD1 ETHE1 SARDH NMNAT1 MECR SLC25A20 PRDX1 FOLR2 DIABLO PSMC4 TARS1 EEF1D ADRM1 LARS1 MAP2K2 CFL1 ACTN1 ECHDC2 SERPINA1 TM9SF2 PLG ACSS2 CLTA RPL27 VCL SURF4 ABCC6 SNRPD1 LGALS1 TMT1B PRPS1 ALDH1B1 QDPR PLPBP GGCX OSBPL1A ACTR2 PDIA4 ETFB NDUFA7 AKR7A2 ANPEP SLC25A15 COPS2 ANXA5 PSMD3 EIF3I PAPSS2 TCP1 RALY ATP5F1C TIMM8A PGM1 KARS1 RPL32 PPP1CA BPHL HNRNPF SLC38A4 CFI SLCO2B1 PARK7 STOML2 GLO1 ATP6V1G1 MTCH2 ITIH1 ADH4 HSP90AB1 NME1 SDSL CRYL1 ARHGAP1 ARL3 MYH11 SRSF1 ERH PSMA7 APMAP POLDIP2 ST13 CNBP PLIN3 F9 HINT1 COMT SLCO1B3 NHERF2 GMDS EMILIN1 PSMA2 FMO1 COL18A1 DMGDH RDX UBE2L3 CMPK1 FKBP1A TXNDC17 PSMD9 MAP4 ADH5 TPMT PCBP2 BASP1 CD5L CES1 IQGAP2 CLIC4 DAO HAO1 FBP1 AGXT PSME1 EIF5A GANAB AGMAT ARF6 SRP68 RHOA RPS7 ABCD3 MVD RPL38 BUB3 GSTA2 EIF4A2 PDIA6 PKLR CTSS PRELP TMED7 LTA4H LGMN NUTF2 LGALS9 RIGI SAR1B PSMB3 KDSR MYH10 NUCKS1 ASS1 TPM1 PSMD8 RAB7A RER1 MMAB PSMB5 GPD1 USP5 PROC XPNPEP1 RCN1 TXNRD1 CISD1 MGST1 ADK RAB10 KRT18 ASL AKR1C1 GSTZ1 CLTC CNPY3 ERGIC1 DDO TRAP1 TIMM9 RPS14 GPS1 BLVRA GSTA4 CMAS DCTN2 KRT5 VKORC1 PAFAH1B3 MACROH2A1 PDHB SERBP1 SEC31A ERP29 HNRNPK NAT8 LDHD APOC3 HOGA1 CALD1 RPL12 CSTB PSMD4 RTN4 FBL PSMA3 ACAD10 PNPO SHPK CASP7 MVP CAPZA1 FKBP4 FADD PITPNB PSMB6 XPO5 PDAP1 DAZAP1 RETN RPL9 GMFB PGRMC1 PRPSAP2 CLU PDHA1 KRAS PACSIN3 TXNL1 HAO2 CFL2 STAT1 SEPTIN9 RANBP1 ENO1 TPR TCEA1 LPGAT1 RPS10 IDH2 NUCLEOLIN ACO2 NUDT9 HMGCL NAPRT NUGGC BDH1 FAH NDUFV2 SNU13 UGDH RNF114 GCLC YARS1 GGCT ACSS3 ENPP1 ISOC2 VWA8 PTER ALDOA PICALM SEC14L2 ST6GAL1 BLMH ATL2 EIF4G1 AFDN RPL15 DDOST HIBCH PABPC1 ARPC3 TMOD3 ECHDC1 HNRNPR ECH1 PDIA3 TTC38 ACSL3 SERPINH1 JUP S100A13 AIFM1 DPP3 MATR3 TTLL12 DAD1 SEC23A NDUFB10 RETSAT RAD23B LRP1 PCMT1 RPL31 ANXA4 VDAC2 CES3 CALR ACOX1 FGG RBMX PSMC2 PON3 BCAP31 THNSL1 SNCG SPTB HRG SACM1L ADH1C NQO2 SPTBN1 BCKDHA LCP1 HSP90AA1 APEX1 DCN APOH HSD17B14 ESD ACBD5 REEP6 ARF4 PSMC5 GCKR USP14 GAMT PDXK NDUFB9 THY1 COL14A1 EIF2S1 HP RMDN2 NHERF1 ADSL RARS1 CORO1A PEX19 HGD APEH RPS3A RPN2 CYB5R1 SND1 ACAA1 S100A1 MPC2 MTHFD1 CTSA ALDH9A1 NUDT21 HPD TXNDC12 KNG1 PPIF COPB2 NDUFB4 ACADL HSPG2 YWHAG COL6A3 AFMID AHNAK FH MOGAT1 MAPK3 APOB DNAJC3 NARS1 STIP1 CPNE3 GYS2 SH3BGRL3 EPRS1 GGH TKT DECR2 MLEC MYH9 CRYZ HSD17B7 TF RPL6 HADHA RPL18 U2AF2 PFKL OTC SEPTIN7 CCT3 NQO1 COX7A1 CHID1 CLYBL SGTA RPL22 ETFA VPS29 UBA1 SDHB ATP6V1B2 CROT CMC1 EIF3J CTSC LRPPRC FKBP11 GLYCTK PCTP PCCB PURA PDCD6 GCN1 AUH GLUD1 ISOC1 TSN CPPED1 FARSB GLS2 SEC61B OAS2 CD47 ALDOB CSNK2A1 RPS20 EHHADH NAGA TTR MYDGF PSMD12 KRT8 CCT5 GOT2 SOD1 RGN MIA3 QPRT IPO5 AMDHD1 NANS CISD2 RPL7 TXN DERL1 COL4A2 DSTN AP2M1 IARS1 FGA RMDN1 RPL13 ALDH1A1 UQCR10 HSD3B1 OAT ATP5PD BSG MOGS PEBP1 VAPB MTDH APOA1 GNB1 OLA1 CAP1 CMBL NADSYN1 IVD PSMB4 DNPH1 FECH DBT CDH1 PON1 MCCC2 DYNC1H1 RPL13A HARS1 PPP2R1A PGAM1 ABHD10 CP HSPB6 TINAGL1 TXN2 ATP1A1 SLC25A4 NIPSNAP1 DPM1 VAPA GLDC LAP3 CTSZ DPP7 HINT2 NDUFS3 RPS27L LTF PTGR3 AK3 ACTR3 GAPDH GRHPR TGFBI YWHAZ SNRPD2 CHCHD2 SMPDL3B MAOB AFG3L2 RPL21 ATP5MF PHB1 UROD HSD17B4 AASS ALDH16A1 ANXA2 TPI1 GBE1 PPCS HSD17B2 HNRNPC ISG15 ATP5PF AGXT2 MT-ATP6 EEA1 TPT1 GET3 HEBP1 RPS18 DHRS1 HSD17B8 PSMD1 RENBP SDHA RPL23A ECI2 ITGB1 AOX1 ECHS1 FDFT1 ACADS RPSA RPS2 PTBP1 ECI1 SEC13 CYB5B KPNB1 YBX1 ASAH1 SLC37A4 ADHFE1 NUDC EIF3L ETNPPL COX6A1 SLC25A5 NACA CHDH CTSB ANK1 CTH DHX9 HMGCS1 EHD3 AKR1E2 PZP ACACA PSMA6 ASMTL ILK PCK2 NEBL RPL23 RBBP4 HSD17B10 NME3 GSTO1 UGP2 MYL6 RPS16 ACO1 HSD17B12 IYD TXNDC5 CAT GNMT TLN1 ADI1 PAFAH1B2 RAP1A ECHDC3 SH3GLB2 DHRS7B HDLBP PMM2 HNMT MGST2 ACSL1 RPL5 COX6B1 RTN3 AKR1B1 EEF1B2 ATP5F1D SUGCT NCLN DARS1 PREP HPGD MYL9 COBLL1 HNRNPAB RBM39 HACL1 PFN1 RPS5 FKBP3 HPRT1 DCPS RPL4 PEPD RPL8 NIT1 CTNND1 STT3A CAND1 SCLY ENTPD5 ATP5PO URAD PSMD11 COL6A2 RBBP9 NDUFV1 USO1 SNX6 HTRA2 DHCR24 FTH1 TSFM MAT1A PDZK1 COXFA4 PSMA1 NSFL1C ALAD PCBD1 FGB GMPR2 GSR STIM1 PBLD BCKDHB LACTB2 ACOT6 PRDX6 COASY RPLP0 LPCAT3 TIMM44 RAB14 PKM MESD MCEE BAG3 PMPCB RPS17 DBNL NNMT CGNL1 PSMD7 MRI1 SELENOO ALDH7A1 A1CF SULT1A3 HEXA OXSM AP1B1 FTL MGST3 SLC22A7 SERPINB1 FAM120A DNAJA1 HDHD3 RPS4X FABP1 UGGT1 RTRAF RDH11 CLEC4G FERMT2 ADD1 PRPF19 EIF4A1 ACOX2 NAXD EEF1G LANCL1 FDPS HNRNPA1 VDAC1 SF3A1 CRK P4HB PPIA EIF5 IARS2 SCP2 PSMB2 MBNL1 VIM RAB32 ARHGDIA GC RAB18 AHSG CTBP1 GLRX PRPS2 SORBS1 RAN RACK1 PPA2 ALB GDI2 FAAH ARSA RTCB LMNA RPL18A FN1 CS FLOT1 EEF2 ACAA2 PPIB ATP5PB HSPB1 LIMA1 AP2B1 ACSM3 ITIH4 GJB1 PSMD6 TMEM205 TALDO1 SUGT1 ALDH8A1 HSPE1 MTAP RPL28 GPHN MAN2A1 RNASET2 F2 CPOX SSR1 ACTG1 GATM SULT1E1 LYZ HDGF RPL35 RPS6 LMAN1 NIT2 PAFAH1B1 TAGLN2 KGD4 PTPA PON2 C4A POR CYP4V2 BCAP29 ILF3 CFH SGPL1 HSPA8 PPFIBP2 RPS8 FASN LMNB1 SLC67A1 CYB5A GUK1 ACOT13 ENOSF1 DECR1 GATD3 PSAT1 HADHB SERPING1 MT-ND5 ACAT1 GALT SRSF3 GLOD4 RBKS COPE NDUFV3 KTN1 AIMP1 CFB STAT3 DDAH1 GPX4 S100A11 SRPRB TPM4 CARNS1 ABCC2 MPST ASPN GALK1 ATP1B1 SAMHD1 TFR2 GORASP2 GFPT1 AMBP HSPA9 KHSRP SCPEP1 RPS15A DNAJA2 DHRS4 PHYH HSPD1 DDC TIMM13 RPL11 MYO1B SLC27A5 SUOX OCIAD2 PSMC3 PHB2 DHTKD1 MT-CO3 SLC25A13 SMS GUSB GCK STARD10 CLTB EIF4E DCTN1 PHGDH HMGB1 UFL1 ALDH5A1 PPID OGDH AK2 SLC25A10 ACP1 TMEM97 INMT TNS1 CCT8 HIBADH ACTN4 EHD1 HYI SNRPD3 ANXA11 OCIAD1 ACSM4 MSN CCT2 ERLIN1 GPX1 ARPC4 HADH NDUFS1 GOLIM4 TMED9 CDC37 GNS TUBA4A TGM2 GCA GAS2 LSM5 DERA MANF CASP6 BHMT TTC36 CDC42 L3HYPDH NME2 GMPPB RAB8A AKR1D1 PCK1 GCDH HNRNPL VPS35 ATP5ME SQOR ABHD14B FARP1 AP2A2 SBDS FBN1 PGM3 BGN RPS25 FUBP1 ACAD11 EIF6 AS3MT PDLIM1 CLIC1 SOD3 ATIC PCCA CPT2 NDUFA10 HNRNPH1 HSD17B13 PLEC FMO5 LYPLA1 DDT CCT6A CA3 CTNNA1 GMPR FDX1 FIS1 RPL3 RPS3 NDUFA5 MAN2B1 HNRNPD ADPRS ORM1 SFXN1 ASGR2 ABCB11 EBP DHFR CCT4 ACADVL GPT EIF4H CAVIN2 SEC24C SEPTIN11 ASRGL1 RPL17 ACLY FKBP2 SERPINC1 WDR1 THNSL2 TPD52 LDHB CASP3 DNAJB11 EPHX2 RBM14 CYRIB XYLB ATP2A2 CAVIN1 SNRNP70 AKR1A1 ALDOC CKB PCBP1 ASGR1 SKP1 VPS26A PA2G4 GNPNAT1 RAB5B PAH YWHAQ IDH1 NUCB1 PAICS SLC27A2 NPM1 HNRNPUL2 RPL24 S100A8 RDH16 PRKCSH SET CYCS SPTAN1 DES GAA ACAD9 PHYHD1 CTSD FMO3 ATL3 SLC4A1 COPS4 MDH2 ACADSB NDUFA9 DNAJB1 SDHC RPL19 ATP6V1A PSMB1 ALDH6A1 CACYBP TAGLN DHRS11 PCYT2 ANP32A RPS26 YWHAE ARPC1B TMT1A TWF1 UAP1L1 DPYSL2 GLA GALM RPS12 GART PRDX3 CYP27A1 DLST HNRNPA2B1 ERO1A NAAA CCT7 ARCN1 ASPA CLEC3B HMOX1 MSMO1 SNX5 LDHA CBR3 NSDHL RNH1 DHRS7 TNXB TBCA YWHAB GSS PSMC6 FLNA TPM3 RPLP2 A1BG NADK2 ASPDH UBE2N IQGAP1 A2M SHMT2 DNM2 SEC61A1 DHDH APOE ALDH2 TST STOM SORD MAOA IFI30 EPS8L2 UFM1 SSB ITIH2 PRKAR1A TOMM70 GPD1L MACROD1 MTHFR PLS3 FLNB TUFM TUBB SLC25A21 ACAD8 SORBS2 CALU SNTB1 ACSM2B TAPBP BLVRB ACTR1B NFIA ARPC2 TMED10 DSP TJP1 RPL30 COQ9 PGRMC2 PXMP2 MVK ENSA OPA1 ANXA6 VARS1 C3 EIF3A NDUFA8 VAT1 HSPA5 HBB TPP2 ACAT2 LPP PYGL ERP44 RPL34 SRI TMSB10 STBD1 COPA PSMD5 HNRNPM PALM2AKAP2 KYAT3 NLN MMUT CKAP4 SOD2 CRYAB RPS23 RPS9 RPS11 SIGMAR1 HSDL2 DBI PLS1 CARHSP1 PRDX4 SULT2A1 MARCKS EPHX1 C8G DHCR7 LUM ANXA1 AIF1 PRDX2 CSRP1 EPB42 FARSA RPLP1 PDLIM5 COL1A1 PTGR1 CYP51A1 RPL10A COL6A5 LSS CYP1A2 IMMT MDH1 PSMC1 DDX39B MECP2 PGK1 NAGK NDUFS4 SSR4 SELENBP1 TRIM25 CTNNB1 GRPEL1 ARG1 PGD PRXL2A TMBIM6 CNDP2 BBOX1 PSMD13 APRT PSMA5 RHOC MTX2 MYO1C GCAT TOR1AIP2 ACADM NDUFS2 VASP BHMT2 EWSR1 PLA2G12B CANX DDX1 TM7SF2 RPL27A LRRC59 EPPK1 SFPQ C1QBP MTARC1 ELAVL1 NPEPPS EFHD2 EPB41 NDUFS6 SLC2A2 SUCLG1 ABAT HAGH RBP4 PRODH2 CCS MCCC1 RPS19 ATOX1 IDH3A PSMD2 PECR DPP4 SPRYD4 HNRNPA3 TECR SLC25A3 PMPCA ETFDH LONP1 OSTF1 ALDH4A1 RAB11A BDH2 DDX17 GNB2 TKFC DDB1 H6PD SNX2 EIF2A OAS1 PDCD5 BCO1 RUVBL2 COX5B S100A12 ILF2 NAP1L1 GLUL DPYS GALE API5 PCYOX1 MSRA XPO1 AHCY RSU1 NNT SPR HSD11B1 PGLS UQCRB HSPA4 PSME2 COPG1 PSMA4 RBP5 RPL37A SLC25A11 NAMPT CAPN1 JCHAIN DLAT PDCD6IP CAST ARPC1A CPS1 SLC25A22 DDRGK1 CBR4 HPX PTRH2 VCP PTMA UGT1A6 ATP5MG GK AMACR SUCLG2
